Gene lists read by software from the paper's tables and supplementary files (Rummagene). Names were converted to human gene symbols, whatever the organism studied; row order is not kept.

Genes (911): AADAT, AARS2, AASS, ABAT, ABCA9, ABCB10, ABCB6, ABCB8, ABCC12, ABCD2, ABCD3, ABCF2, ABHD10, ABHD11, ACAA1, ACAA2, ACACA, ACACB, ACAD10, ACAD11, ACAD8, ACAD9, ACADL, ACADM, ACADS, ACADSB, ACAT1, ACAT2, ACLY, ACO1, ACO2, ACOT13, ACOT2, ACOX3, ACP6, ACSF2, ACSF3, ACSL1, ACSL5, ACSM1, ACSM2A, ACSM3, ACSM4, ACSM5, ACSS1, ACYP2, ADCK1, ADCK2, ADCK5, ADHFE1, ADO, ADSL, AFG1L, AFG3L2, AGK, AGMAT, AGPAT5, AGPS, AGR2, AGXT, AGXT2, AIFM2, AIFM3, AK2, AK3, AKAP1, AKAP10, AKR7A2, ALAS1, ALDH18A1, ALDH1B1, ALDH1L1, ALDH1L2, ALDH2, ALDH3A2, ALDH4A1, ALDH5A1, ALDH6A1, ALDH7A1, ALDH9A1, AMACR, AMT, ANKRD26, ARG2, ARMC1, ARMC10, AS3MT, ASAH2, ATAD1, ATAD3A, ATAD3B, ATIC, ATP10D, ATP5F1A, ATP5F1C, ATP5F1E, ATP5IF1, ATP5MC1, ATP5MC2, ATP5MC3, ATP5ME, ATP5MF, ATP5MG, ATP5PB, ATP5PD, ATP5PF, ATP5PO, ATPAF1, ATPAF2, AUH, AURKAIP1, BAD, BAK1, BAX, BBOX1, BCAT1, BCAT2, BCKDHA, BCKDHB, BCKDK, BCL2, BCL2L13, BCS1L, BDH1, BID, BLOC1S1, BOLA1, BPHL, C1QBP, CA5A, CARS2, CASP8, CBR4, CCDC136, CCDC51, CCDC90B, CCT7, CERK, CHAT, CHCHD1, CHCHD10, CHCHD2, CHCHD3, CHCHD4, CHCHD7, CHDH, CISD1, CKMT1A, CKMT1B, CKMT2, CLIC4, CLPB, CLPP, CLPX, CLYBL, CMC1, COA6, COA8, COMT, COMTD1, COQ10A, COQ10B, COQ2, COQ3, COQ4, COQ5, COQ6, COQ7, COQ8A, COQ8B, COQ9, COX10, COX11, COX14, COX15, COX16, COX17, COX18, COX20, COX4I1, COX4I2, COX5A, COX5B, COX6A1, COX6B1, COX6C, COX7A1, COX7A2, COX7A2L, COX8A, COX8C, COXFA4, COXFA4L3, CPOX, CPS1, CPT1A, CPT1B, CPT1C, CPT2, CRAT, CRLS1, CROT, CRY1, CS, CTU1, CYB5B, CYB5R1, CYB5R2, CYC1, CYCS, CYP11A1, CYP11B1, CYP11B2, CYP24A1, CYP27A1, CYP27B1, DACT2, DAP3, DARS2, DBT, DCAF5, DCAKD, DDAH1, DDX28, DECR1, DELE1, DEPP1, DGLUCY, DGUOK, DHODH, DHRS1, DHRS4, DHTKD1, DHX29, DIABLO, DLAT, DLD, DLST, DMAC2, DMAC2L, DMGDH, DNAJA3, DNAJC11, DNAJC15, DNAJC27, DNAJC30, DNAJC4, DRG2, DUS2, DUSP26, DUT, EARS2, ECH1, ECHDC3, ECHS1, ECI2, ECSIT, EEFSEC, EFHD1, EHHADH, ELAC2, ELN, EMC2, ENDOG, ETFA, ETFB, ETFDH, ETFRF1, ETHE1, EXOG, FAHD1, FAM162A, FARS2, FASN, FASTK, FASTKD2, FASTKD4, FDPS, FDX1, FDX2, FDXR, FECH, FH, FIS1, FITM2, FKBP8, FOXRED1, FPGS, FSIP2, FTH1, FTMT, FXN, GALC, GATB, GATC, GATD3, GATM, GCAT, GCDH, GFER, GFM1, GFM2, GHITM, GK2, GLDC, GLOD4, GLRX, GLRX2, GLRX5, GLS, GLS2, GLUD1, GLYAT, GMPPB, GNG5, GOT2, GPAM, GPD2, GPT2, GPX1, GPX4, GRPEL1, GRPEL2, GRSF1, GSR, GTPBP3, GTPBP8, GUF1, HADH, HADHA, HADHB, HAGH, HAO2, HARS2, HDDC2, HDHD5, HEMK1, HIBADH, HIBCH, HIGD1A, HIGD2A, HINT2, HK1, HK2, HK3, HMGCL, HMGCS2, HOGA1, HSCB, HSD17B4, HSD17B8, HSD3B1, HSDL1, HSDL2, HSPA9, HSPB7, HSPD1, HSPE1, HTRA2, IARS2, IBA57, IDE, IDH1, IDH2, IDH3A, IDH3B, IDI1, IMMP2L, IMMT, IQCE, IREB2, ISCA1, ISCA2, ISCU, IVD, KARS1, KGD4, KIF1B, KRT5, KYAT3, KYNU, L2HGDH, LACTB, LACTB2, LAMTOR5, LAP3, LARS2, LDHA, LDHAL6B, LDHB, LDHD, LETM1, LETMD1, LIAS, LIPT1, LONP1, LRPPRC, LYRM1, LYRM4, LYRM7, MARS2, MAT2B, MAVS, MCAT, MCCC1, MCCC2, MCEE, MCU, MCUR1, MDH1, MDH2, ME1, ME2, ME3, MECR, METAP1D, METTL17, MFN1, MFN2, MGME1, MICOS10, MICU1, MICU2, MIEF1, MIMS1, MIPEP, MIX23, MLYCD, MMAB, MMACHC, MMUT, MOBP, MPC1, MPC2, MPST, MPV17, MPV17L2, MRM1, MRM2, MRM3, MRPL1, MRPL10, MRPL12, MRPL13, MRPL14, MRPL15, MRPL16, MRPL17, MRPL18, MRPL19, MRPL2, MRPL20, MRPL21, MRPL22, MRPL23, MRPL24, MRPL27, MRPL28, MRPL3, MRPL30, MRPL32, MRPL33, MRPL34, MRPL35, MRPL36, MRPL37, MRPL39, MRPL4, MRPL40, MRPL41, MRPL42, MRPL43, MRPL44, MRPL45, MRPL46, MRPL47, MRPL48, MRPL49, MRPL50, MRPL51, MRPL52, MRPL54, MRPL55, MRPL57, MRPL58, MRPL9, MRPS10, MRPS11, MRPS12, MRPS14, MRPS15, MRPS16, MRPS17, MRPS18A, MRPS18B, MRPS18C, MRPS2, MRPS21, MRPS22, MRPS23, MRPS24, MRPS25, MRPS26, MRPS27, MRPS28, MRPS30, MRPS31, MRPS33, MRPS34, MRPS35, MRPS6, MRPS7, MRPS9, MRRF, MRS2, MSRA, MSRB2, MTARC1, MTARC2, MTCH1, MTCH2, MTERF1, MTERF2, MTERF3, MTFMT, MTFP1, MTFR1, MTG1, MTG2, MTHFD1, MTHFD1L, MTHFD2, MTHFD2L, MTHFS, MTIF2, MTIF3, MTO1, MTPAP, MTRES1, MTRF1, MTRF1L, MTX1, MTX2, MUL1, MUTYH, MYL10, NAGS, NARS1, NARS2, NAXD, NAXE, NCOA4, NDUFA10, NDUFA12, NDUFA13, NDUFA2, NDUFA3, NDUFA5, NDUFA6, NDUFA7, NDUFA8, NDUFA9, NDUFAB1, NDUFAF1, NDUFAF2, NDUFAF3, NDUFAF4, NDUFAF6, NDUFAF7, NDUFB10, NDUFB2, NDUFB3, NDUFB4, NDUFB5, NDUFB6, NDUFB7, NDUFB9, NDUFC2, NDUFS1, NDUFS2, NDUFS3, NDUFS4, NDUFS5, NDUFS6, NDUFS7, NDUFS8, NDUFV1, NDUFV2, NDUFV3, NFS1, NFU1, NFXL1, NIF3L1, NIPSNAP1, NIPSNAP2, NIPSNAP3A, NIPSNAP3B, NIT1, NLN, NLRX1, NME1, NME1-NME2, NME2, NME3, NME4, NME6, NNT, NOA1, NRDC, NT5C, NT5C3A, NT5M, NTHL1, NUBPL, NUDT13, NUDT19, NUDT2, NUDT8, OAT, OCIAD1, ODAD2, OGDH, OGDHL, OGG1, OMA1, OPA1, OPA3, OSGEPL1, OXA1L, OXCT1, OXLD1, OXNAD1, OXR1, OXSM, PACRG, PAK5, PANK2, PARK7, PARL, PARS2, PC, PCBD2, PCCA, PCCB, PCK2, PDE12, PDHA2, PDHB, PDHX, PDK1, PDK2, PDK4, PDP1, PDP2, PDPR, PDSS1, PDSS2, PEX11B, PGS1, PHB1, PHB2, PHYH, PHYHIPL, PHYKPL, PIGY, PINK1, PISD, PITRM1, PLA2G15, PLGRKT, PMPCA, PMPCB, PNKD, PNPT1, POLDIP2, POLG, POLG2, POLRMT, PPA2, PPIF, PPM1K, PPOX, PPTC7, PRDX1, PRDX3, PRDX5, PRDX6, PRELID1, PRELID2, PRELID3A, PRELID3B, PRICKLE4, PRODH, PRODH2, PRSS35, PRXL2A, PSTK, PTCD2, PTCD3, PTGES2, PTGR2, PTGR3, PTRH1, PTRH2, PTS, QDPR, QRSL1, RAB11A, RAB11B, RAB11FIP5, RAB24, RAB32, RAB35, RAB3D, RAB4B, RAB5IF, RAB8B, RARS1, RARS2, RDH13, RDH14, REXO2, RFK, RHOA, RHOT1, RHOT2, RIDA, RILP, RIPOR3, RMDN1, RMDN3, RMND1, RNASEH1, ROMO1, RPL10A, RPL34, RPL35A, RPS14, RPUSD4, RSAD1, RTN4IP1, SAMM50, SARDH, SARS2, SCCPDH, SCO1, SCP2, SDHA, SDHAF2, SDHAF3, SDHAF4, SDHB, SDHC, SDHD, SDSL, SECISBP2, SEPTIN4, SERHL2, SFXN1, SFXN2, SFXN3, SFXN4, SFXN5, SHMT1, SHMT2, SIRT3, SIRT5, SLC16A1, SLC22A4, SLC25A1, SLC25A10, SLC25A11, SLC25A12, SLC25A13, SLC25A15, SLC25A16, SLC25A18, SLC25A19, SLC25A2, SLC25A20, SLC25A21, SLC25A23, SLC25A24, SLC25A25, SLC25A26, SLC25A27, SLC25A28, SLC25A29, SLC25A3, SLC25A30, SLC25A31, SLC25A32, SLC25A33, SLC25A34, SLC25A35, SLC25A36, SLC25A37, SLC25A39, SLC25A4, SLC25A40, SLC25A42, SLC25A44, SLC25A46, SLC25A47, SLC25A51, SLC30A6, SLIRP, SMDT1, SND1, SNPH, SOD1, SOD2, SPG7, SPR, SPRYD4, SPTLC2, SQOR, SSBP1, STAR, STOML2, SUCLA2, SUCLG1, SUCLG2, SUGCT, SUOX, SUPV3L1, SURF1, TACO1, TAMM41, TAP1, TARS2, TATDN3, TCAIM, TCIRG1, TDRKH, TFAM, TFB1M, TFB2M, THEM4, THEM5, THG1L, TIMCC, TIMM10, TIMM10B, TIMM17A, TIMM21, TIMM22, TIMM44, TIMM8B, TIMM9, TIMMDC1, TK2, TMEM11, TMEM126A, TMEM143, TMEM14C, TMEM186, TMEM223, TMEM65, TMEM70, TMTC1, TOMM20, TOMM22, TOMM34, TOMM40, TOMM40L, TOMM7, TOMM70, TOP1MT, TRAP1, TRIAP1, TRIT1, TRMT10C, TRMU, TRNT1, TSFM, TSHZ3, TSPO, TST, TTC19, TUFM, TXN, TXN2, TXNRD1, TXNRD2, UCP1, UCP2, UCP3, UNG, UQCC1, UQCC2, UQCR10, UQCR11, UQCRB, UQCRC1, UQCRC2, UQCRFS1, UQCRH, UQCRQ, UXS1, VAMP1, VAMP8, VARS2, VDAC1, VDAC2, VDAC3, WARS2, YARS2, YBEY, YME1L1, ZBED5
Column: pone.0012862.s003.xls-out_from_Leslie_24feb09_txt-Unnamed_1
Caption: NEMP genes (out of 966 NEMP genes found on chromosomes 1–22) as shown as **Table S2**  NEMP genes and SNPS included in current study.(2.09 MB XLS)  Click here for additional data file

Paper: PMC2943476
